Gene lists read by software from the paper's tables and supplementary files (Rummagene). Names were converted to human gene symbols, whatever the organism studied; row order is not kept.

Genes (9): ACTB, AKT1, BIRC5, CCND1, CTNNB1, FOSL1, GSK3B, JUN, MYC
Column: mmc1.docx-1-PRIMER

Paper: PMC6147136
